Gene lists read by software from the paper's tables and supplementary files (Rummagene). Names were converted to human gene symbols, whatever the organism studied; row order is not kept.

Genes (364): ESM1, ANG, BAMBI, FAIM2, ITGA8, CORO2B, LDLR, FADS2, HIC1, POSTN, CCDC80, STMN3, MASP1, STXBP6, TYMP, REV3L, CPAP, DAAM2, EGR2, SESN2, DAPK1, LHFPL2, SLC20A1, SLC8A1, OAF, GRK3, RCAN2, CHRM2, COL14A1, SCN3A, FGF1, ANKRD34A, CNTN3, STARD4, SLC7A14, FJX1, SOX8, SYNC, GNG2, ERMP1, ZMYND8, CLEC2B, POU2F2, TPPP3, NEK8, KANK1, NXPH4, TXNDC16, DIPK1A, HBA2, ADGRL4, MT1E, COL11A1, PRR5L, ITGA7, LMOD1, MEDAG, PALLD, TMEM145, FAM20A, KCTD16, KLF5, LRP8, PROCR, SLC12A8, MYH2, LMLN, B3GALT2, SRSF6, CFL2, N4BP2L1, LIF, ETV1, ARHGEF37, ACTA2, ALCAM, RGS9, COL26A1, SERPINB7, ABCA3, FADS1, SYTL2, DHFR2, LRRFIP2, PTGES, ALDH1B1, ABCA9, PLXNC1, TIPARP, FHOD3, DENND3, ARSK, ETV4, PENK, RASA2, MAP2K6, ARHGAP22, IL6R, ACTG1, UNC13B, NEXN, DENND2D, C1orf198, TUBA4A, SAMD12, ANPEP, LENG1, UNC5B, PHGDH, RNF152, ACAN, ARHGEF2, TENM2, MICA, APOD, LIMD2, COXFA4L2, AMIGO2, PLAC9, BDKRB1, ETV5, SLX4IP, PITPNM3, GPR176, ISLR, SLC2A1, SMTN, INSIG1, ADAMTS7, ANGPT1, DDIT3, CDKN2B, PSG1, ALS2CL, GYG1, PLEKHG5, PRUNE2, ARHGAP26, SOCS2, MYLK, ADRA1D, STRA6, GABBR2, ELFN2, SPON2, ROR1, ARHGAP6, TXNRD1, TSPAN13, C1orf115, HSPB3, GPCPD1, TMEM47, HYKK, TENM4, PHLDA1, ABLIM3, OLFML1, GNG11, PNMA2, RASGEF1A, HDAC9, CAND2, ADAMTS1, MEF2A, KLHL3, C10orf143, SLC38A4, RASSF3, OSR1, LEPR, MAMLD1, MAPK8IP1, RBM24, EFNB1, SNAI2, AHRR, RFLNB, CRIM1, IDI1, SLC29A1, HBA1, PYGL, ITGB3, IKBKE, MT2A, MVK, PPFIBP2, LRP11, ADAMTS8, SLC38A11, AK5, ABHD11, CCDC14, DPYSL4, ACTN4, SOX9, IL16, MAGI1, ADPRH, PLAU, GRIK2, TSPAN18, NTSR1, BBS5, PRSS3, INSYN2B, SLC18B1, PNPLA3, FDFT1, MTSS2, EPHB6, TAGLN, RASGRP3, MATCAP1, GPR155, ANK2, ABHD17C, CDA, ICOSLG, NFYB, COBLL1, STEAP2, ADAMTS15, PRMT6, SYNE3, BDKRB2, LPAR6, TRAF5, GBP1, HSD17B7, HAPLN3, PERP, HACD1, CYP3A5, EXPH5, TMEM106A, DIRAS1, OXTR, FHOD1, FIBIN, HRCT1, OMD, EBF1, PTGS2, CSRP2, PRELID2, AMY2B, FAM167A, MBOAT1, CEMIP, SPRY1, IDH2, TRAF3IP2, ROCK2, HUNK, DUSP6, GSTM3, SPRY4, HYAL3, TSKU, LAMA3, ABCA5, RAB11FIP2, ALDH3A2, PRSS12, FNDC10, GIPC3, ARHGAP39, LIN7A, SERPINB2, GCNT4, ABI3BP, KIAA1755, MYOM1, MSMO1, CNN1, GALNT5, MYOCD, SYNPO2, MIOX, ABCB7, MAP3K8, HGF, PLPPR4, TAFA5, ABCA6, JPH2, STXBP4, NAAA, ADRA2C, SERAC1, GREM2, DHCR7, RASD2, SEPTIN5, CCDC136, GRIA1, CMKLR2, DDIT4, USP53, ANXA3, TM4SF20, EDN1, AKAP6, ABCB4, TNXB, KLF10, SH2D5, QPCTL, CYP4V2, HS3ST3A1, AKR1C1, ACTN1, ALDH4A1, ACYP1, SORT1, ABCA8, HAUS8, HES1, VGLL3, SLC1A2, RASL12, CHST2, ADRA2A, GAS7, PSG5, ACSS1, WFDC1, FZD8, ANKRD13A, PLEKHG4, HMGA2, ME1, GREM1, CLDN11, THBS2, MACROD2, UPP1, LBH, GPR68, CD34, MCTP2, ACTB, GEM, VAT1L, TPD52L1, NAP1L3, COL12A1, MYH10, SYT7, ACTG2, SCARA5, IRAG1, LFNG, S100A3, GPC1, PCOLCE2, MLLT3, CLN6, HSPB7, FHL1, ALDOC, TANC2
Column: APHA-242-e70302-s001.docx-3-Unnamed_0

Genes (108): TNF, AMFR, GRIN2A, ARNT, TNFSF11, TGFA, PAX6, GLI1, FKBP10, PRKCSH, IKBKG, IL13, FGF2, PPARGC1A, PHF12, TGFB3, TGFB1, TLR3, CCR2, TXN, SUCNR1, RB1, SOX3, FGFR1, E2F3, STAT1, MGA, BHLHE40, LAMA4, TFEB, IL6, MAP2K1, KDM1A, MAPK14, CXCL12, IFNAR1, RRAS2, IL1A, KLF4, ST6GAL1, CEBPE, RELA, STEAP3, SREBF2, SORL1, KLF6, ROCK1, OSM, JAK1, CBX5, GMNN, E2F1, GPR174, RBL1, LACTB, MAGI1, IRF7, SMAD3, NUPR1, EPAS1, MYCN, TARDBP, SIX2, IGF2BP1, IL1B, NFATC2, METTL3, IFNG, HBEGF, HIF1A, NLRP3, TNFRSF9, SOX1, IL27, STAT4, MAP3K1, KDM5B, F2, NPM1, RXRB, BMP6, FOXC1, KDM5A, TP53, TGM2, MAPKAPK2, MAP2K5, SIRT2, SMARCA4, CD3E, GDF2, EGF, SREBF1, AGT, STAT3, CDK6, EDN1, RHOJ, PRKAA2, PTTG1, RIGI, CEBPD, TBX2, MYC, GATA1, RXRA, MAPK3, STING1
Column: APHA-242-e70302-s001.docx-10-Extracellular_stimuli

Genes (244): JUNB, CSF2, MAP2K3, FGF2, TGFBR2, NGF, HIVEP1, UBA1, INSR, ESR2, RPL22, IPMK, TLR7, HOXA10, RELA, IL2, E2F3, PTTG1, TRAF6, NCOA3, SMAD2, BMP2, E2F1, POU2F2, IL37, OSM, CD5, IL7, MKNK1, PF4, SRC, IKBKB, EGF, ELK1, STING1, AHR, CCL5, KAT2B, ZBTB7A, CXCL12, TGM2, TREM1, CD38, RET, NFKB1, CDK9, NUPR1, CDK6, MYC, GNA13, SSTR2, SMAD3, FGFR1, PGR, CREB1, DDR2, ETS1, PRKCD, STAT3, FLI1, IL17A, CMTM3, GPAT4, CD14, KDM3A, IL4, TGFB3, EIF2AK2, NPM1, GPR15LG, F2R, TFRC, RRAS2, FDX1, CREBZF, GFI1, FOXA1, GSDMD, RPSA, BACE1, SKIC2, MYCL, TNF, TGFB1, HAND2, SPP1, CD40, MAP3K1, NCF1, IL22, VEGFA, EGR1, TNFSF14, PTGER3, TNFSF13B, ALB, SPEN, NRG1, BHLHE40, IL36A, EDN1, FOXO1, SIM1, ADAM17, TLR5, C5, ATF4, ACTN4, COPS5, HMG20A, DCAF1, CAB39L, IL3, IKBKG, MNT, FMR1, LIF, ATF6, ILK, HIBCH, HRAS, ERBB2, IFNG, NFKBIZ, USP14, CHD1, TLR3, MYCN, GLI3, YAP1, CSF1, IL15, GNAS, MAPK14, SS18, GPER1, IL6R, RAD51, BTK, XBP1, MLXIPL, BRD4, JAK1, YBX1, PGF, IL5, BMP4, CREM, TLR2, STAT5B, NFAT5, LIPA, MEF2C, NFKBIA, RIGI, TGFA, EPAS1, MAPK3, CD28, CEBPB, RNF138, EGFR, CHUK, THPO, ARNT, STAT4, TRAF3IP2, FOXL2, MAP3K8, KLF6, DCLK1, APOE, USP18, TLR9, ARL3, IL6, ARNT2, MAP2K1, IL1B, IKZF2, CD36, AGT, CREBBP, F2RL1, ICAM1, IL18, KAT2A, SP1, MAPK7, PPRC1, TLR4, TFE3, JUN, GNAQ, CCL2, IL21, STX18, GDF2, ASXL1, F2, PRKCE, LTA, ZFP36, ANGPT2, FOS, RAC1, PDHA1, IGF1R, LCK, GPR174, CITED2, HBEGF, PIK3R1, MET, ECSIT, TFEB, IGF1, DDX3X, CSF1R, HIF1A, SYVN1, TNFSF11, CDK19, CD200R1, POU5F1, IFIH1, RAF1, IL1A, NFE2L2, MAP3K14, HGF, LARP1, KITLG, MAP2K4, CD40LG, CTNNB1, MAOA, EIF4E, CNTF, AKT1, SLC15A4, IL33, SRF, EIF2AK3
Column: APHA-242-e70302-s001.docx-11-Upstream_Regulator

Paper: PMC13548072
